Paper: PMC12278630
Source: Rummagene, which extracts columns of genes from supplementary tables. Genes are given as human symbols even where the study used another organism, and not in the table's order.

Column: mmc4.xlsx-Supplementary_Table3-Table_S3_Top_50_genes_of_NMF_factors_related_to_Figures_6-7
Genes (50): GSN CD34 TP53I11 SCARF1 NOVA2 ARHGEF15 EFCC1 ERG GIPC3 FXYD6 ACVRL1 SOX17 CNRIP1 EHD4 RAMP2 DHH CHST7 ZNF423 PDGFB TCF7L1 POPDC2 RASIP1 CDH5 PCDH12 LDLRAD2 GJA5 TMEM204 JAM3 HYAL2 ENG TBXA2R JAG2 APLNR FLT4 FAM110D ROBO4 SOX7 ESAM PDE2A THSD1 CLEC14A TIE1 HSPA12B BCL6B MMRN2 ECSCR DIPK2B SH2D3C CCM2L NES

Column: mmc4.xlsx-Supplementary_Table3-Unnamed_1
Genes (50): TMEM183A YIPF5 TRAM1 MAPRE1 CYB5R4 IFT52 C1GALT1C1 RAB10 RP2 PSAP TSN CANX MMADHC NOMO2 SEC23B CTBS MBTPS2 MAGT1 LAMP2 ANKEF1 HSPA8 SLC30A5 MTPN SRP9 ARMC10 C5orf15 STARD3NL TFB2M TMEM182 ZCCHC10 COPS8 ZMPSTE24 BZW1 PAIP1 ERLEC1 TMED7 MTDH PIGK SELENOT VBP1 SLC66A3 CCDC90B TMED5 HS2ST1 FAM107B COPB1 SMIM14 GNS PPP1CC MESD

Column: mmc4.xlsx-Supplementary_Table3-Unnamed_2
Genes (49): ENPP7 ACBD4 DAO TREH SLC22A11 SLC5A10 FUT6 AGXT2 NRTN IDNK SLC25A42 SLC5A12 NLRP6 GLTPD2 SLC22A7 AMN APOM GJB1 SLC39A5 HNF1A AKR7A3 SLC16A13 TTC38 SLC25A34 SLC22A6 TM6SF2 PEBP1 SLC7A9 SLC22A13 HDHD3 SLC25A48 SMIM32 CRYM GPT PKLR SLC22A12 SLC26A1 AGMAT MSRA STAP2 CLEC18C FBP1 TMEM174 TMEM82 SLC23A3 CYP4A22 HAO2 CYP4A11 MIOX

Column: mmc4.xlsx-Supplementary_Table3-Unnamed_3
Genes (50): PPARGC1A OGDHL MCOLN3 PRR15L RAB11FIP4 TBC1D1 GGT6 GABARAPL1 KIT ATP5F1A ATP1A1 ZNF165 ACOT11 SACM1L ILDR1 LARS2 ATP6V1A SHROOM3 SUSD1 PLCG2 GPD1L ENTREP1 FREM1 SAMD12 NEDD4L CWH43 MPP7 NNT ATP6AP2 PRDM16 SLC16A11 SDCBP2 MPPED2 TMEM38A SMIM10L2B PRRG2 ARHGEF38 OXCT1 DHRS7 NIPAL1 ATP6V1D TRIM2 MSI2 RAB40B SC5D AMFR SUMF1 C1orf226 ZDHHC3 HDAC11

Column: mmc4.xlsx-Supplementary_Table3-Unnamed_4
Genes (50): BTBD8 NSD1 ZNF585A ANKRD12 BLTP1 BOD1L1 HEATR5B KIF1B EP300 ZNF573 UBE4A CPLANE1 KLHL11 SYNJ1 REV3L CHD9 ASH1L USP24 BPTF ZNF33A ZNF490 JMJD1C ZNF699 NIPBL ZC3H6 ZNF507 KMT2A PRDM10 MYO9A PHC3 ZNF780A ZNF221 KMT2E BDP1 MDN1 KMT2C PRR14L KIF27 NBEAL1 ZSCAN20 ZFP14 SHPRH TET2 KAT6B ZZEF1 BRWD3 PLEKHM3 ZBED6 MGA ANKRD17

Column: mmc4.xlsx-Supplementary_Table3-Unnamed_5
Genes (50): CENPT KCNAB3 MSS51 TEPSIN DDX39B CENATAC CDK3 ALKBH6 GCNA LENG8 CCDC57 DNHD1 CFAP44 WDR27 GNRH1 CCNL2 C2orf92 BGLAP LUC7L MZF1 ANKRD23 DDX47 FAM193B PRRT2 FAM229A SEC31B ENGASE AGAP6 IRF9 CCDC17 KHDC4 TTLL3 BRICD5 SAPCD1 ATG16L2 AGER ATP2A1 CYP2D7 MSH5 ARHGAP33 LCAT CATSPERH SAXO4 CSAD SCART1 APBB3 HYPK YJEFN3 PAQR6 GPS2

Column: mmc4.xlsx-Supplementary_Table3-Unnamed_6
Genes (50): TPX2 CEP55 FOXM1 KIF14 PLK1 KIF11 ASPM SHCBP1 MELK NEK2 ARHGAP11A CDC6 CKAP2L TTK SKA1 DEPDC1B E2F7 BUB1 CENPA DEPDC1 KIFC1 CENPI BUB1B RAD51 KIF23 NUF2 KIF2C CCNA2 MCM10 PBK MKI67 BIRC5 HMMR SGO1 TOP2A HJURP CDK1 CENPF CDCA5 RRM2 GTSE1 CDC20 CCNB2 CDC45 SKA3 CDCA8 NCAPG STIL EXO1 DLGAP5

Column: mmc4.xlsx-Supplementary_Table3-Unnamed_7
Genes (50): RPS20 POP5 RANGRF UQCC2 PSENEN CTU1 YDJC PSMB3 SAMD1 LSM7 KRT10 RRAS PAFAH1B3 CCDC167 RAC3 NAA10 EIF4EBP1 SAC3D1 DGUOK CNPY2 PSMG3 RPL36A TP53I13 PPP1R35 EMC9 B3GAT3 SEM1 ZNHIT1 OXLD1 NOX1 PFDN6 METTL1 SERF2 C1orf122 ORAI3 PUSL1 C19orf53 TBCB NME3 REX1BD ZNF579 R3HDM4 RPS19 FAM234A ANTKMT MYPOP TMUB1 PGLS THOC6 NUTF2

Column: mmc4.xlsx-Supplementary_Table3-Unnamed_8
Genes (50): FAHD2A C1orf53 TMIE RAB26 SMARCD3 PLIN4 IRX6 NDRG4 CCNO CHAC1 VTN CCDC9B L1CAM PSAT1 TUBB2B UPP1 ZNF775 DGAT2 KCNIP3 RAB6B C19orf73 INHA CLGN TFAP2A PPM1J CLIP4 FOXD1 BACE2 NECAB3 DDIT3 UNC119 IGF2BP2 PIGZ GPRC5A SLC4A3 ADAMTSL5 PTGES HACD1 CCDC28B BAIAP2L1 ATP1A3 ENO3 ALDH1A3 TRNP1 MLPH CCDC78 BCO2 HOXB9 UCHL1 TLCD1

Column: mmc4.xlsx-Supplementary_Table3-Unnamed_9
Genes (47): CARMIL2 DOK3 FMNL1 ZBP1 CD72 LAG3 BATF AIM2 IGLL5 FOXP3 PSTPIP1 UNC13D TNFSF13B XCL1 NOD2 TMC8 HSH2D TRPM2 CTLA4 CD7 PIM2 GPSM3 PARVG ARHGAP9 CCDC88B ZBED2 IFNG LILRB3 FCGR1A APOBEC3H SP140 TNFRSF17 SH2D2A ACAP1 LIMD2 TBC1D10C IRF4 STAC3 POU2F2 XCL2 MEI1 MZB1 DEF6 POU2AF1 PMCH HCST CXCL13

Column: mmc4.xlsx-Supplementary_Table3-Unnamed_10
Genes (50): PLPPR4 KIF7 APCDD1L PCOLCE PRRX1 PDLIM7 SERPINH1 CCL26 ADAM19 HAS2 BMP8A SPRED3 CREB3L1 TWIST1 PRRX2 F3 FHL3 COL6A1 ADAM12 DPYSL3 TWIST2 LOXL1 CCL11 PYGO1 MEIS3 CLDN11 P3H3 FZD10 MRC2 COL10A1 ZNF703 MFAP2 COL11A1 COL16A1 PODNL1 FBLN1 ECM1 S1PR2 LAMP5 PTX3 HOXA11 SRPX COL6A3 COL5A1 CPXM1 SSC5D COL1A1 ARHGEF25 COL6A2 TBX18

Column: mmc4.xlsx-Supplementary_Table3-Unnamed_11
Genes (50): C5orf46 RARRES1 MOCOS CLMB MSX2 SPINK13 PTPRH LGALS12 PRAME MAT1A GRIK4 ZNF365 F2 C1R MT1F MT1X TGFBI ZNF114 DLX4 ABTB3 C1S IGDCC4 IGFBP1 GFPT2 CXCL5 IL20RB CARD14 ITPKA ANGPTL8 SAA2 STEAP3 MT1G TRIM54 LBP COL22A1 SAA1 PLOD2 PPP1R1A AQP9 IL1R2 TRIB3 SMKR1 EFNA5 CPA4 PTPRN MFSD2A HP SLN ATP8B3 B3GALT5

Column: mmc4.xlsx-Supplementary_Table3-Unnamed_12
Genes (50): F11 SLC6A1 LPA AS3MT GOT2 AFM ACAT1 TMPRSS6 SLC22A1 C6 A1BG CYP3A5 SLCO1B1 N4BP2L1 ACSM2A PPARGC1A ACADS ACOT12 KNG1 IL27 RDH16 DDTL HRG F7 IYD NLRP6 TAT SLC22A7 MTHFS HAGH OGDHL IVD F13B AKR1D1 HMGCS2 TMEM220 BDH1 HSD17B6 CBS CYP7A1 SLC22A25 G6PC1 RTP3 AGXT CPS1 SLC25A15 GNMT UPB1 CGNL1 SPP2

Column: mmc4.xlsx-Supplementary_Table3-Unnamed_13
Genes (50): GNMT SAXO4 IGSF23 ECI1 GPT ANKRD24 AFM GADD45G TMEM220 SPP2 HPN FAM110D ADH1C DDTL A1BG TCP10L KLRB1 EMCN CSAD SUGCT SOCS2 CYP27A1 LIMS2 MGMT LECT2 MASP2 ELFN1 OGDHL NDUFAF1 ANG SLC16A11 PPARGC1A TMPRSS6 SLC22A7 CISH PER1 LPA LCAT IL18RAP SYBU FTCD SLC17A2 CYB5D2 APOC1 HPX BAIAP2 ADH1A UGT2B15 LMF1 ACADS

Column: mmc4.xlsx-Supplementary_Table3-Unnamed_14
Genes (50): IVD BAIAP2 ACSM2A SLC17A2 CSAD AQP9 CPB2 SYBU ADH1B ALDH2 SEC14L2 NDRG2 C4BPA SLCO1B1 COBLL1 STARD5 RTP3 GADD45G SLC16A11 ECM2 HAO1 ELFN1 ADH4 SUGCT SULT2A1 SORD RANBP3L FMO3 GCDH RORC CPEB3 BTNL9 DMGDH NLRP6 CYP3A43 CYP27A1 CCT6B ADH1C SLC27A5 LECT2 ALAD SLC2A2 CYP2C9 CDO1 ALAS1 RCL1 RGN ANKRD24 LDHD CYB5D2

Column: mmc4.xlsx-Supplementary_Table3-Unnamed_15
Genes (50): LRIF1 SRGAP2C CELSR3 POT1 POMGNT2 BCAR3 CCDC7 DHDDS SSX2IP USP13 MAP2 PPARGC1B KYAT1 C2orf69 LRRC40 MAGEA6 ELOA FAM161A RNFT1 ARSK TTLL7 RNF157 NBPF1 FANCA CFAP20DC AGPAT5 SFMBT1 GPR180 FAM177A1 NEDD4L CD109 RIOK3 CSAG3 SLC35D4 LRRC47 FAM133A FOXD2 RMC1 CEP57L1 LIN52 DPY19L1 MED18 ALG10 EMC1 WDR76 CHAC2 AMIGO1 ILDR2 MAGEB2 POLR3G

Column: mmc4.xlsx-Supplementary_Table3-Unnamed_16
Genes (50): PUF60 LAGE3 NAA10 FDX2 NDUFS5 NOP16 RPS19BP1 SF3B5 CCDC124 PRPF31 PUSL1 ARL6IP4 LIN7B PSMG3 HRAS TSLIG1 NDUFAF2 AP2S1 EIF6 COPS9 TAF10 SHARPIN CNPY2 IPO4 EXOSC4 BRMS1 RPS8 TSSC4 TOP1MT HSPBP1 SWI5 CCDC167 LSM4 DYNLRB1 RUVBL2 GPAA1 PSENEN UQCC3 INO80B ZFTRAF1 COA8 POLR2L OXLD1 PYCR3 PRDX5 ZNF593 DRAP1 BOP1 HIGD2A MRPL12

Column: mmc4.xlsx-Supplementary_Table3-Unnamed_17
Genes (50): CREB3L1 PFKFB3 SOX4 OTULINL ZDHHC13 CGAS FZD7 LGI2 SLC7A7 ARHGEF2 FRAS1 RASA3 UNC5B PNMA1 MMP14 ZDHHC7 SLC7A1 NCK2 CHST11 RELT ABI2 LOXL3 TMEM87B STX7 PIP4K2A TOR4A PLAUR BICD1 XXYLT1 DZIP1L DNAJC18 RNF24 FZD1 CHMP3 NOL4L SPRED1 PDE7A OLFML2B PTK7 N4BP3 TMEM65 RTL6 LIMK1 SFXN3 ELF4 ZNF124 TRIM59 ZNF532 PIK3R6 FBXO41

Column: mmc4.xlsx-Supplementary_Table3-Unnamed_18
Genes (50): C1orf115 CDO1 BDH1 SLC16A2 THRB CLYBL CYP4F12 HMGCL DHTKD1 IL17RB RNASE4 ALDH2 FGFR4 ONECUT1 LDHD PECR TRPC5 ADH1B GLUD1 ACO1 ACADM ANG ACAA2 MGST1 PFKFB1 NR0B2 DEPDC7 AKR1C3 ALDH5A1 CHDH KLB CPT2 FRK SLC37A4 ADH1C PKLR MARVELD3 CYP2C18 GIPC2 THRSP HSDL2 EGFR CYB5A PPARA ENPEP AKR1C1 DCDC1 CRYZ PBLD SLC41A2

Column: mmc4.xlsx-Supplementary_Table3-Unnamed_19
Genes (50): ANXA7 STIM1 KLRG1 GNAI2 AKAP13 TLN1 HERPUD2 MBD2 PIK3CD ACVRL1 LATS1 ELF4 ZBTB7A LDLRAD4 ABRACL RNASEH2B MOB1A DOK1 GPR68 NFKB1 SMAP1 BCL2L11 SYNGR2 NBPF14 PTBP3 WIPF1 CDR2 DDHD1 CMIP KLHL36 MCM9 MIS18BP1 RIPK3 LASP1 PPP3CA PARP1 NUP54 TBC1D9 TMSB4X KCTD17 MICB PRCP OSBPL11 ARHGEF3 TRIM8 ARRDC1 KCNK6 MTA2 PRDM1 GPN2

Column: mmc4.xlsx-Supplementary_Table3-Unnamed_20
Genes (50): YWHAZ ZNF572 RAD21 C8orf33 CHRAC1 DCAF13 UTP23 FARP1 ZNF16 ZNF251 ZNF7 HGH1 NSMCE2 ARMC1 YTHDF3 NDUFB9 MRPL15 TYW2 ZBTB10 AZIN1 WDFY1 ENY2 COPS5 ATP6V1C1 EMC2 MTERF3 ZNF706 STK3 SOCS6 SLC25A32 PEX2 RMDN1 FAM91A1 MBLAC2 ZNF250 TATDN1 RB1CC1 PUF60 MRPS28 UBE2W TERF1 SDCBP NUDCD1 TMEM68 POLR2K OTUD6B PIR OXR1 MYO10 EXOSC4

Column: mmc4.xlsx-Supplementary_Table3-Unnamed_21
Genes (50): SLC38A2 CEP15 STAP2 MFN1 RPS27L FAM177A1 SEC61A1 GAS7 ZDHHC1 RNF43 HOXB7 SCYL2 POMT2 NDE1 TOM1L2 CNPY4 PCGF2 TIMM22 CDK2AP1 ACAD9 FRMD5 UROD PSMB6 RYK TYR KIFC3 C8orf48 ZNF205 PHLDA1 POMGNT1 VAMP3 ALG3 ARNT2 LRRC57 CSGALNACT1 MAMLD1 AP2S1 UBE2Z TFPT CMC2 SLC7A6OS SH3TC2 FNTB TFG TTLL5 DMWD BAG3 ACYP1 PLXNB3 DNTTIP1
